Gene lists read by software from the paper's tables and supplementary files (Rummagene). Names were converted to human gene symbols, whatever the organism studied; row order is not kept.

Genes (128): ALKBH2, ALKBH3, APEX1, APEX2, APLF, ATM, ATR, ATRIP, BLM, BRCA1, BRCA2, BRIP1, CETN2, CHEK1, CHEK2, CUL4A, CUL4B, DDB1, DDB2, DNTT, EME1, EME2, ERCC1, ERCC2, ERCC3, ERCC4, ERCC5, ERCC6, ERCC8, EXO1, FAAP20, FAAP24, FANCA, FANCB, FANCC, FANCD2, FANCE, FANCF, FANCG, FANCI, FANCL, FANCM, FEN1, GEN1, GTF2H1, GTF2H2, GTF2H3, GTF2H4, GTF2H5, HUS1, LIG1, LIG3, LIG4, MBD4, MGMT, MLH1, MLH3, MNAT1, MPG, MRE11, MSH2, MSH3, MSH6, MUS81, MUTYH, NBN, NEIL1, NEIL2, NEIL3, NHEJ1, NTHL1, OGG1, PALB2, PARP1, PARP2, PARP3, PARP4, PARPBP, PMS1, PMS2, PNKP, POLB, POLH, POLI, POLK, POLM, POLQ, PRKDC, RAD1, RAD23A, RAD23B, RAD50, RAD51, RAD52, RAD54B, RAD54L, RAD9A, RAD9B, RBBP8, RBX1, RCHY1, REV1, REV3L, SLX1A, SLX1B, SLX4, SMUG1, SPRTN, TDG, TIMELESS, TIPIN, TOP3A, TP53BP1, TRIM25, UBC, UBE2L6, UNG, USP10, USP43, VCP, XPA, XPC, XRCC1, XRCC2, XRCC3, XRCC4, XRCC5, XRCC6
Column: 12943_2025_2291_MOESM1_ESM.xlsx-Supp_Table_1-Gene; 12943_2025_2291_MOESM1_ESM.xlsx-Supp_Table_1-Unnamed_7

Genes (93): ALKBH3, APEX1, APEX2, APLF, ATM, ATR, ATRIP, BRCA1, BRCA2, BRIP1, CHEK1, CHEK2, CUL4A, CUL4B, DDB1, DDB2, DNTT, EME1, EME2, ERCC3, ERCC5, ERCC6, ERCC8, EXO1, FAAP20, FANCA, FANCB, FANCD2, FANCE, FANCF, FANCI, FANCL, FANCM, GEN1, GTF2H1, GTF2H2, GTF2H3, GTF2H4, GTF2H5, HUS1, LIG1, LIG3, LIG4, MBD4, MGMT, MLH1, MLH3, MPG, MRE11, MSH2, MSH3, MSH6, MUS81, MUTYH, NBN, NEIL1, NEIL3, NHEJ1, PALB2, PARP3, PARP4, PMS1, PMS2, POLB, POLI, POLK, POLM, POLQ, PRKDC, RAD23A, RAD50, RAD52, RAD54B, RAD54L, RB1, RBBP8, REV1, REV3L, SLX4, SPRTN, TIMELESS, TOP3A, TP53, TP53BP1, TRIM25, UBC, USP43, VCP, XPA, XPC, XRCC1, XRCC3, XRCC6
Column: 12943_2025_2291_MOESM1_ESM.xlsx-Supp_Table_2-Gene

Genes (96): ACAP3, ALDOA, ANXA2, APBA2, ATF5, ATP5ME, BNIP3, CA9, CAMK2B, CAPG, CCNB1, CCNE1, CD302, CD9, CDHR3, CDKN2B, CDKN3, CENPW, CHEK1, CITED2, CLGN, CLSPN, COTL1, CYBA, DDX39A, DMPK, DNAJC12, DNAJC17, DYNLL1, E2F1, ELF3, FAM111B, FBXO44, FUCA1, FUOM, GRP, H2BC11, HK2, HSP90AA1, HSPA8, HTR3A, IGFBP2, IGFBP5, IL17RB, IRX2, KPNA2, KRT19, LRRIQ4, MCM3, MCM7, MDK, MED29, METTL25B, MGLL, MS4A8, MT1F, MT1H, MTUS1, NAPRT, NDRG1, NFKBIA, NMU, NRN1, NUDT8, NXPH4, PGK1, PHGDH, PLPP2, RAD51AP1, RIBC1, SAT1, SCD5, SGO2, SGSM1, SLBP, SLC2A1, SLC7A5, SMC4, SPOCK2, SPON2, ST3GAL5, STC2, TMEM154, TMEM165, TMEM176B, TNNT1, TRIB3, TSPAN13, UBXN6, UNC5B, UQCC2, VEGFA, VGF, VPS29, WFDC2, ZNF143
Column: 12943_2025_2291_MOESM1_ESM.xlsx-Supp_Table_3-Leiden_Cluster_0

Genes (96): ACAP3, ANXA2, APBA2, ATF5, ATP5ME, BNIP3, CAMK2B, CAPG, CCNB1, CCNE1, CD302, CD9, CDHR3, CDKN2B, CDKN3, CENPW, CHEK1, CITED2, CLGN, CLSPN, COTL1, CRELD2, CYBA, DDX39A, DEPTOR, DMPK, DNAJC12, DNAJC17, DYNLL1, E2F1, ELF3, EXOC7, FAM111B, FBXO44, FDFT1, FUCA1, FUOM, GRP, H2BC11, HSP90AA1, HSPA8, HTR3A, IFI27, IGFBP2, IGFBP5, IL17RB, IRX2, KPNA2, KRT19, LRRIQ4, MCM3, MCM7, MDK, MED29, METTL25B, MGLL, MS4A15, MS4A8, MT1F, MT1H, MTUS1, MUC4, NAPRT, NFKBIA, NMU, NUDT8, PGK1, PHGDH, PLPP2, RAD51AP1, RIBC1, SAT1, SCD5, SGO2, SGSM1, SLBP, SLC1A5, SLC2A1, SLC44A4, SMC4, SPON2, ST3GAL5, TFF3, TMEM154, TMEM165, TMEM176B, TNNT1, TSPAN13, UBXN6, UNC5B, UQCC2, VGF, VPS29, WFDC2, ZFP36L1, ZNF143
Column: 12943_2025_2291_MOESM1_ESM.xlsx-Supp_Table_3-Leiden_Cluster_1

Genes (97): ANXA2, APBA2, APOLD1, ARID5B, ASF1B, ATF5, AURKA, AURKB, BIRC5, BNIP3, BUB1, CAPG, CCNB1, CD302, CDC20, CDCA8, CDK1, CDKN3, CENPA, CENPF, CHEK1, CKAP2, CKAP5, CKS2, CLGN, CLSPN, COTL1, DDX39A, DNAJC12, DNAJC17, DYNLL1, ECT2, ELF3, FBXO5, FDFT1, FUCA1, FUOM, GRP, GTSE1, H2AX, H2BC11, HSP90AA1, HSPA8, IGSF21, IRX2, KIF2C, KPNA2, LRRIQ4, MANF, MCM7, MDK, MED29, MELK, METTL25B, MKI67, MS4A8, MT1F, MTUS1, MUC4, NAPRT, NDC80, NFKBIA, NMU, NUSAP1, ORC6, PGK1, PHGDH, PIMREG, PLPP2, PRC1, PSRC1, RAD21, RAD51AP1, RIPPLY3, RPL39L, RRM2, SACK1D, SAT1, SCD5, SGO2, SGSM1, SLBP, SLC2A1, SLC7A5, SMC2, SMC4, TMEM154, TMEM165, TOP2A, TRIB3, TSPAN13, UNC5B, UQCC2, VGF, VPS29, WFDC2, ZNF143
Column: 12943_2025_2291_MOESM1_ESM.xlsx-Supp_Table_3-Leiden_Cluster_2

Genes (99): ANXA2, APBA2, ASF1B, ATAD2, ATF5, ATP5ME, AURKB, BIRC5, CAPG, CCNB1, CD302, CD9, CDK1, CDKN2B, CDKN3, CENPW, CHEK1, CITED2, CKAP2, CKS2, CLGN, CLSPN, COTL1, CRELD2, CYBA, DDX39A, DMPK, DNAJC12, DNAJC17, DYNLL1, E2F1, ELF3, FAM111B, FBXO44, FBXO5, FUCA1, FUOM, GRP, GTSE1, H2AX, H2BC11, HSP90AA1, HSPA8, IGFBP2, IGFBP5, IL17RB, KPNA2, KRT19, LRRIQ4, MCM3, MCM7, MDK, MED29, MELK, METTL25B, MGLL, MKI67, MS4A15, MS4A8, MT1F, MTUS1, MUC4, NAPRT, NDC80, NFKBIA, NMU, NUDT8, NUSAP1, ORC6, PHGDH, PIMREG, PLPP2, PRC1, RAD21, RAD51AP1, RIBC1, RPL39L, RRM2, SAT1, SCD5, SGO2, SGSM1, SLBP, SMC2, SMC4, TACC3, TK1, TMEM154, TMEM165, TNNT1, TOP2A, TSPAN13, TYMS, UBXN6, UQCC2, VGF, VPS29, WFDC2, ZNF143
Column: 12943_2025_2291_MOESM1_ESM.xlsx-Supp_Table_3-Leiden_Cluster_3

Genes (95): ACAP3, ADGRB1, AGR3, ANXA2, APBA2, APOLD1, ATF5, ATP5ME, AURKA, BNIP3, CAMK2B, CAPG, CCER2, CCNB1, CD302, CD9, CDKN2B, CDKN3, CENPW, CHEK1, CITED2, CKS2, CLSPN, COTL1, CRELD2, CYBA, DDX39A, DEPTOR, DMPK, DNAJC12, DNAJC17, DYNLL1, E2F1, ELF3, EXOC7, FAM111B, FBXO44, FUCA1, FUOM, GHRH, GRP, H2AX, H2BC11, HSP90AA1, HSPA8, IFI27, IGFBP2, IGFBP5, IGSF21, IL17RB, KPNA2, KRT19, LRRIQ4, MANF, MCM3, MCM7, MDK, MED29, METTL25B, MS4A8, MT1F, MT1H, MTUS1, MUC4, NAPRT, NFKBIA, NMU, PKD1L3, PLPP2, RAD21, RAD51AP1, RIBC1, RPL39L, RRM2, SAT1, SCD5, SGO2, SGSM1, SLBP, SLC7A5, SMC4, SPOCK2, SPON2, TFF3, TMEM154, TMEM165, TNNT1, TSPAN13, UBXN6, UQCC2, VGF, VPS29, WFDC2, ZFP36L1, ZNF143
Column: 12943_2025_2291_MOESM1_ESM.xlsx-Supp_Table_3-Leiden_Cluster_4

Genes (98): ANXA2, APBA2, APOLD1, ARID5B, ATF5, AURKA, AURKB, BIRC5, BUB1, CCNB1, CCNB2, CD302, CD9, CDC20, CDCA8, CDK1, CDKN3, CENPA, CENPE, CENPF, CHEK1, CKAP2, CKAP5, CKS2, CLGN, COTL1, CRELD2, DDX39A, DLGAP5, DNAJC12, DNAJC17, DYNLL1, ECT2, FDFT1, FUCA1, FUOM, GRP, GTSE1, H2AX, H2BC11, HMMR, HSP90AA1, HSP90B1, IFI27, IGSF21, IRX2, ISOC2, KIF23, KIF2C, KNSTRN, KPNA2, LRRIQ4, MANF, MCM7, MDK, MED29, METTL25B, MKI67, MS4A8, MT1F, MTUS1, MUC4, NAPRT, NDC80, NMU, NUSAP1, PDZRN4, PHGDH, PIF1, PIMREG, PLPP2, PRC1, PSRC1, RAD21, RAD51AP1, RIPPLY3, RPL39L, SACK1D, SAT1, SCD5, SGO2, SGSM1, SLC7A5, SMC2, SMC4, TACC3, TMEM154, TMEM165, TOP2A, TPX2, TRIB3, TSPAN13, UNC5B, UQCC2, VGF, VPS29, WFDC2, ZNF143
Column: 12943_2025_2291_MOESM1_ESM.xlsx-Supp_Table_3-Leiden_Cluster_5

Genes (96): ADGRB1, ANXA2, APBA2, ARID5B, ATF5, ATP5ME, BNIP3, CAMK2B, CAPG, CCNB1, CD302, CD9, CDC20, CDKN2B, CDKN3, CENPA, CENPW, CHEK1, CITED2, CKAP5, CKS2, COTL1, CRELD2, DDX39A, DMPK, DNAJC12, DNAJC17, DYNLL1, ELF3, EXOC7, FBXO44, FDFT1, FUCA1, FUOM, GHRH, GRP, GTSE1, H2AX, H2BC11, HSP90AA1, HSP90B1, HSPA8, IFI27, IGFBP2, IGFBP5, IGSF21, IRX2, ISOC2, KPNA2, KRT19, LRRIQ4, MANF, MCM7, MDK, MED29, METTL25B, MKI67, MS4A15, MS4A8, MT1F, MT1H, MTUS1, MUC4, NAPRT, NFKBIA, NMU, PGK1, PHGDH, PIMREG, PLPP2, RAD21, RAD51AP1, RIBC1, RPL39L, SAT1, SCD5, SGO2, SGSM1, SLC44A4, SLC7A5, SMC4, SPOCK2, SPON2, TFF3, TMEM154, TMEM165, TMEM176B, TNNT1, TSPAN13, UBXN6, UNC5B, UQCC2, VGF, VPS29, WFDC2, ZNF143
Column: 12943_2025_2291_MOESM1_ESM.xlsx-Supp_Table_3-Leiden_Cluster_6

Genes (96): ACAP3, ADGRB1, ANXA2, APBA2, ATF5, ATP5ME, CAMK2B, CAPG, CCNB1, CCNE1, CD302, CD9, CDKN2B, CDKN3, CENPW, CERKL, CHEK1, CITED2, CLGN, CLSPN, COTL1, CRELD2, CYBA, DDX39A, DMPK, DNAJC12, DNAJC17, DYNLL1, ELF3, FAM111B, FBXO44, FDFT1, FUCA1, FUOM, GHRH, GRP, GULP1, H2BC11, HSP90AA1, HSP90B1, HSPA8, IGFBP2, IGFBP5, IGSF21, IL17RB, IRX2, ISOC2, KPNA2, KRT19, LRRIQ4, MANF, MCM3, MCM7, MDK, MED29, METTL25B, MGLL, MS4A15, MS4A8, MT1F, MT1H, MTUS1, MUC4, NAPRT, NFKBIA, NMU, NOS3, NUDT8, PGK1, PHGDH, PLPP2, RAD51AP1, RIBC1, SAT1, SCD5, SGO2, SGSM1, SLBP, SLC1A5, SLC44A4, SMC4, SPOCK2, SPON2, ST3GAL5, TMEM154, TMEM165, TMEM176B, TNNT1, TSPAN13, UBXN6, UNC5B, UQCC2, VGF, VPS29, WFDC2, ZNF143
Column: 12943_2025_2291_MOESM1_ESM.xlsx-Supp_Table_3-Leiden_Cluster_7

Genes (96): ACAP3, ANXA2, APBA2, APOLD1, ARID5B, ASF1B, ATAD2, ATF5, AURKA, AURKB, BIRC5, BUB1, CCNA2, CCNB1, CD302, CDCA8, CDK1, CENPE, CENPF, CEP55, CHEK1, CKAP2, CKAP5, CKS2, CLGN, CLSPN, COTL1, CRELD2, DDX39A, DLGAP5, DMPK, DNAJC12, DNAJC17, ECT2, FAM111B, FBXO5, FDFT1, FUCA1, FUOM, GRP, GTSE1, H2AX, H2BC11, HMMR, HSP90B1, HTR3A, IGSF21, IL17RB, ISOC2, KIF23, KIF2C, KIFC1, KPNA2, LRRIQ4, MCM3, MCM7, MDK, MED29, MELK, METTL25B, MKI67, MS4A8, MT1F, MTUS1, MUC4, NAPRT, NDC80, NMU, ORC6, PHGDH, PIF1, PIMREG, PRC1, RAD21, RAD51AP1, RIPPLY3, RRM2, SACK1D, SAT1, SCD5, SGO2, SGSM1, SLC1A5, SLC7A5, SMC2, SMC4, TMEM154, TMEM165, TOP2A, TPX2, TSPAN13, UBXN6, UNC5B, VGF, VPS29, ZNF143
Column: 12943_2025_2291_MOESM1_ESM.xlsx-Supp_Table_3-Leiden_Cluster_8

Genes (97): AGR3, ALDOA, ANXA2, ANXA3, APBA2, ARID5B, ATF5, ATP5ME, BNIP3, CAMK2B, CAPG, CCNB1, CD302, CD9, CDKN2B, CDKN3, CENPW, CERKL, CHEK1, CITED2, CLGN, CLSPN, COTL1, CYBA, DDX39A, DEPTOR, DMPK, DNAJC12, DNAJC17, DYNLL1, EXOC7, FAM111B, FBXO44, FUCA1, FUOM, GHRH, GRP, H2AX, H2BC11, HSP90AA1, HSPA8, IFI27, IGFBP2, IGFBP5, IL17RB, IRX2, KDM6B, KPNA2, KRT19, LRRIQ4, MCM3, MCM7, MDK, MED29, METTL25B, MGLL, MS4A15, MS4A8, MT1F, MTUS1, MYOF, NAPRT, NDRG1, NFIA, NFKBIA, NMU, NUSAP1, PDZRN4, PGK1, PHGDH, PKD1L3, PSME2, RAD21, RAD51AP1, RIBC1, RPS14, SAT1, SCD5, SGO2, SGSM1, SLBP, SMC4, SPOCK2, SPON2, TFF3, TLE4, TMEM154, TMEM165, TNNT1, TSPAN13, UBXN6, UQCC2, VGF, VPS29, WFDC2, ZFP36L1, ZNF143
Column: 12943_2025_2291_MOESM1_ESM.xlsx-Supp_Table_3-Leiden_Cluster_9

Genes (95): ACAP3, ANXA2, APBA2, ATF5, ATP5ME, CAMK2B, CAPG, CCNB1, CCNE1, CD302, CD9, CDHR3, CDKN2B, CDKN3, CENPW, CHEK1, CITED2, CLGN, CLSPN, COTL1, CRELD2, CYBA, DDX39A, DMPK, DNAJC12, DNAJC17, DYNLL1, E2F1, ELF3, FAM111B, FBXO44, FDFT1, FUCA1, FUOM, GRP, H2BC11, HK2, HSP90AA1, HSP90B1, HSPA8, HTR3A, IGFBP2, IGFBP5, IGSF21, IL17RB, IRX2, KPNA2, KRT19, LRRIQ4, MANF, MCM3, MCM7, MDK, MED29, METTL25B, MGLL, MS4A15, MS4A8, MT1F, MTUS1, MUC4, NAPRT, NDRG1, NFKBIA, NMU, PGK1, PHGDH, PLPP2, RAD51AP1, RIBC1, SAT1, SCD5, SGO2, SGSM1, SLBP, SLC1A5, SLC44A4, SLC7A5, SMC2, SMC4, SPOCK2, SPON2, ST3GAL5, TMEM154, TMEM165, TMEM176B, TNNT1, TRIB3, TSPAN13, UBXN6, UNC5B, UQCC2, VGF, VPS29, ZNF143
Column: 12943_2025_2291_MOESM1_ESM.xlsx-Supp_Table_3-Leiden_Cluster_10

Genes (97): ALDOA, ANKRD1, ANXA1, ANXA2, ANXA3, APBA2, ARID5B, ATF5, ATP13A5, ATP5ME, CAMK2B, CAPG, CCNB1, CD302, CD44, CD9, CDKN2B, CDKN3, CENPW, CHEK1, CITED2, COL6A1, CRELD2, DDX39A, DEPTOR, DNAJC12, DNAJC17, DYNLL1, EDN2, ELF3, FBXO44, FUCA1, FUOM, GLIS3, GPRC5A, GRP, GULP1, H2BC11, HK2, HNMT, HSP90AA1, HSP90B1, HSPA8, IFI27, IGFBP2, IGFBP5, KPNA2, KRT16, KRT17, KRT19, KRT6A, KRT75, LIPH, LRRIQ4, LURAP1L, MCM7, MDK, MED29, METTL25B, MS4A8, MT1F, MT1H, MTUS1, MYOF, NAPRT, NFIA, NFKBIA, NMU, NOTCH3, NUDT8, PGK1, PHGDH, PRSS22, RAD51AP1, RIBC1, SAT1, SCD5, SGO2, SGSM1, SLBP, SLC2A1, SLPI, SMC4, ST6GAL1, TMEM154, TMEM165, TNNT1, TNNT3, TSPAN13, UBASH3B, UBXN6, UQCC2, VGF, VPS29, WFDC2, ZFP36L1, ZNF143
Column: 12943_2025_2291_MOESM1_ESM.xlsx-Supp_Table_3-Leiden_Cluster_11

Genes (96): ALDOA, ANKRD1, ANXA2, APBA2, ARID5B, ASPM, ATF5, ATP5ME, AURKB, BIRC5, BNIP3, CCN1, CCNB2, CD302, CDC20, CDC6, CDCA8, CDK1, CDKN3, CENPF, CENPW, CHEK1, CKAP2, CLSPN, COTL1, CYBA, DDX39A, DLGAP5, DNAJC12, DNAJC17, DYNLL1, EDN2, ELF3, EXOC7, FBXO44, FUCA1, FUOM, GRP, HSP90AA1, IFI27, IGSF21, ITM2B, KDM6B, KIF23, KIF2C, KNSTRN, KPNA2, KRT16, KRT17, KRT19, LRRIQ4, MDK, MED29, METTL25B, MKI67, MS4A8, MT1F, MT1H, MTUS1, MYOF, NAPRT, NFIA, NFKBIA, NUF2, NUSAP1, ORC6, PGK1, PHGDH, PIF1, PIMREG, PKD1L3, PRC1, PRSS22, PSME2, PSRC1, RIBC1, RPS14, S100A10, SGO2, SGSM1, SLC2A1, SLC7A5, SPOCK2, TEP1, TK1, TMEM154, TMEM165, TOP2A, TSPAN13, TYMS, UBA52, UNC5B, UQCC2, VPS29, ZFP36L1, ZNF143
Column: 12943_2025_2291_MOESM1_ESM.xlsx-Supp_Table_3-Leiden_Cluster_12

Genes (96): ALDOA, ANKRD1, ANXA2, APBA2, ARID5B, ASPM, ATF5, AURKB, BLVRB, BNIP3, CAPG, CCN1, CCNB2, CD302, CD9, CDC20, CDC6, CDCA8, CDKN3, CENPF, CHEK1, CKAP2, COTL1, CYBA, DAPK1, DDX39A, DLGAP5, DNAJC12, DNAJC17, DYNLL1, EDN2, ELF3, EXOC7, FBXO44, FUCA1, FUOM, HSP90AA1, HSP90B1, IFI27, IGSF21, ITM2B, KDM6B, KIF23, KIF2C, KNSTRN, KRT16, KRT17, KRT19, LRRIQ4, MED29, METTL25B, MKI67, MS4A8, MT1F, MT1H, MTUS1, MYOF, NAPRT, NFIA, NFKBIA, NUF2, NUSAP1, ORC6, PGK1, PHGDH, PIF1, PIMREG, PKD1L3, PRC1, PRSS22, PSMB8, PSME2, PSRC1, RASGRP2, RPL22L1, RPS14, S100A10, SAT1, SGO2, SGSM1, SLC2A1, SLC7A5, SPOCK2, TEP1, TK1, TLE4, TMEM154, TMEM165, TOP2A, TSPAN13, UBA52, UBL4A, VPS29, ZEB2, ZFP36L1, ZNF143
Column: 12943_2025_2291_MOESM1_ESM.xlsx-Supp_Table_3-Leiden_Cluster_13

Paper: PMC11924755
